Paper: PMC3163556
Source: Rummagene, which extracts columns of genes from supplementary tables. Genes are given as human symbols even where the study used another organism, and not in the table's order.

Column: 1752-0509-5-125-S2.XLS-FF_targets-Unnamed_1
Caption: The chemical structure generated lists of putative targets for each drug (Additional file **2**)  Additional file 2Lists of potential targets obtained from the hepatic gene expression profile and lists of putative targets predicted from the chemical structure  Click here for file
Genes (42): ACMSD ACOX1 ALB BCKDK BDH1 CCL2 CCL20 CELA1 CELA3A CELA3B CXCL1 CXCL10 CXCL2 CXCL8 CYP2C8 CYP3A4 CYP4A22 DAO ELANE GPD2 HMGCR IFNG IL17A IL1RN LPL MAPK1 MAPK3 MGST1 MMP13 MYL2 NOS3 PCTP PEX11A PON1 PPARA PPARD PPARG QPRT SLC25A20 SLCO1B1 TXNIP UGT1A1

Column: 1752-0509-5-125-S2.XLS-RO_targets-Unnamed_1
Genes (9): ABCG1 CASP3 CTSB HMGCR MAPK11 MAPK12 MAPK13 MAPK14 OLR1

Column: 1752-0509-5-125-S2.XLS-T09_targets-Unnamed_1
Genes (40): ABCA1 ABCB11 ABCG1 ABCG5 ABCG8 ACAA1 ACACA ACOX1 ADIPOR2 CD36 CPT1A CPT1B CYP7A1 EHHADH ELOVL1 F3 GCK MCM6 MMP9 NOS2 NPC1 NPC1L1 NPC2 NR0B2 NR1H2 NR1H3 NR1I2 PDK4 PPARG PTGS2 REN SCD SKP2 SLC2A1 SLC2A4 SPP1 STARD3 TNF UCP2 UCP3
